Paper: PMC5191881
Gene lists read by software from the paper's tables and supplementary files (Rummagene). Names were converted to human gene symbols, whatever the organism studied; row order is not kept.

Column: aging-08-2971.nxml--Validated_aging_target_mRNAs
Caption: that the six miRNAs of interest were found on the miRandola circulating miRNA database [2**4**]  Validated aging targets of five miRNAs from the pilot studyCREB5DDIT4IGF2RLMNAARHGAPMPHOSPHIFG2YWHAZEEF1A1JUNPTENCDKN2AHGFEP300ATMHMGB2CISHPARP1BCL2TP73CDKN1AIGF1RJUNDPRDX1
Genes (21): ATM BCL2 CDKN1A CDKN2A CISH CREB5 DDIT4 EEF1A1 EP300 HGF HMGB2 IGF1R IGF2R JUN JUND LMNA PARP1 PRDX1 PTEN TP73 YWHAZ
